Paper: PMC12421949
Source: Rummagene, which extracts columns of genes from supplementary tables. Genes are given as human symbols even where the study used another organism, and not in the table's order.

Column: GEPI-48-103.nxml-Table_3-Gene; GEPI-48-103-s001.pdf-7-Gene
Genes (9): TAF1A C1orf21 CAPRIN1 NAT10 CHRNA4 MIA3 EDEM2 GFI1B APOD
